Paper: PMC13773012 (part 3 of 4)
Source: Rummagene, which extracts columns of genes from supplementary tables. Genes are given as human symbols even where the study used another organism, and not in the table's order.

Column: NIHMS2219863-supplement-3.xlsx-4_WPI_Bcell_PBMC-gene
Genes (880): ABCB1 ABCC1 ABCG1 ABLIM1 ABR ACAP2 ACBD6 ACTB ADNP ADSS2 AFF1 AFF3 AFF4 AFTPH AGO2 AGTPBP1 AHCTF1 AHR AKAP13 AKT3 ALPK1 ANAPC13 ANAPC7 ANK3 ANKRD12 ANKRD13C ANKRD17 ANKRD33B ANKRD44 ANO6 ANTXR2 ANXA1 ANXA4 AP1S2 AP2S1 AP3S2 ARB2A ARF6 ARFGAP3 ARFGEF1 ARFRP1 ARHGAP15 ARHGAP24 ARHGAP26 ARHGEF18 ARHGEF2 ARID1B ARID2 ARID4A ARID4B ARID5A ARID5B ARIH1 ARL5B ARMH3 ARPC3 ASH1L ASL ATAD2B ATF7IP ATF7IP2 ATG101 ATM ATOSA ATOX1 ATP10D ATP11B ATP5F1E ATP5IF1 ATP5ME ATP5MF ATP5MJ ATP5MK ATP5PF ATP6V0A1 ATP6V0E1 ATP6V1A ATP6V1G1 ATP8A1 ATP9B ATRNL1 ATXN2 ATXN7 AVL9 BACH1 BACH2 BASP1 BCAS3 BCL11B BCL2 BCLAF1 BICDL1 BIRC6 BLOC1S1 BLOC1S2 BLTP1 BLTP3B BOLA2B BORCS7 BPTF BRAF BTAF1 BTBD7 BTBD9 BTG2 BTRC CAAP1 CALM2 CAMK1D CAMK4 CAND1 CAPN7 CBX3 CCL5 CCNH CCNL1 CCNT1 CCNY CCR7 CCSER1 CD1C CD247 CD28 CD3E CD46 CD5 CD55 CD6 CD69 CD7 CD83 CD8A CD8B CDC26 CDC37L1 CDC42SE2 CDK12 CDK13 CDK17 CDKN2D CELF1 CENPC CEP170 CEP57 CERT1 CFAP299 CFD CFL1 CGGBP1 CHCHD10 CHD1 CHD2 CHD6 CHN2 CHST2 CHUK CIB1 CLASP2 CLINT1 CLK1 CLOCK CMSS1 CNOT1 CNOT6L CNR2 CNTRL COG5 COMMD5 COP1 COPS9 COX16 COXFA4 CPEB4 CREBBP CREBRF CRY2 CRYBG1 CSGALNACT2 CSNK1G1 CSNK1G3 CST3 CSTB CTDSPL2 CTNNA3 CTSW CUL3 CUL5 CUX1 CWF19L1 CXCR4 CXCR5 CYB5R4 CYLD CYTIP DBI DCAF10 DCP1A DCTN3 DDHD1 DDIT3 DDX3X DDX3Y DENND2A DENND4A DENND5B DGCR2 DHRS3 DHX33 DHX36 DHX40 DIP2B DLGAP1 DNAJC9 DOCK10 DOCK8 DOP1A DUSP12 DYNLRB1 DYRK1A EBF1 EDEM1 EIF2AK3 EIF3A EIF3E EIF4G3 EIF5 EIF6 ELF1 ELL2 ELOB EMC6 EML4 EP300 EP400 EPB41 ERC1 ERH ERO1B ETFDH EVL EXOC2 EXOC4 EXOSC10 EYA2 FAF1 FAF2 FAR1 FBXL17 FBXL20 FBXO11 FBXO34 FBXO42 FCER2 FCHO2 FCHSD2 FCRLA FERMT3 FGD6 FHIT FIS1 FKBP1A FLI1 FMC1 FN1 FNDC3A FNIP1 FOS FOSB FOXJ3 FOXO1 FOXP1 FRYL FUT8 FXYD1 FYN GAB2 GABARAPL1 GABPA GANC GAPT GATAD2B GCC2 GCSH GIT2 GLG1 GLS GMCL1 GMEB2 GNG5 GNLY GOLGA7 GOLM2 GPATCH8 GPHN GPX4 GRHL1 GTF2H5 GZMH H2AJ HAUS5 HBP1 HCST HDAC9 HEBP2 HELZ HERC3 HERC4 HES1 HIP1R HIPK3 HIVEP1 HIVEP3 HMGN1 HMGN2 HMGN4 HMOX1 HOOK3 HPCAL1 HTR1F HUWE1 HYPK ICOSLG IDO1 IFI27 IFI30 IFI6 IL17RA IL6ST IL7R INO80D INPP4B INPP5D INTS6 IP6K1 IPO7 IQGAP1 IQGAP2 ISG15 ITCH ITGA4 ITGA6 ITK ITPR1 ITPR2 ITSN2 JAK1 JARID2 JMJD1C JMY JPT1 JUNB KANSL1 KANSL2 KAT6A KAT6B KAT7 KBTBD8 KCNG2 KCNQ5 KDM2A KDM4C KDM5C KDM6A KDM7A KHDRBS2 KIAA1328 KIAA1958 KIF13B KIF1B KIZ KLF12 KLF6 KLHL2 KLHL24 KMT2A KMT2C KPNA4 KRTCAP2 LAMTOR3 LAMTOR4 LANCL2 LARP4 LAT LCK LCOR LCORL LDHA LEF1 LNPEP LPAR6 LPP LRBA LRCH1 LRRFIP1 LSM3 LSP1 LTB LTN1 LY75 LY9 LYN LYST MACF1 MALT1 MAML2 MAML3 MAN1A2 MAP2K5 MAP3K2 MAP4K4 MAPK6 MAPK8 MARCHF3 MARCHF7 MAT2A MBD5 MBNL1 MBNL2 MBTD1 MCM9 MDM4 MED13 MED13L MEF2A MFSD6 MFSD8 MGAT5 MIA3 MICU2 MKLN1 MON2 MPP7 MRPL24 MRPS6 MRTFA MSI2 MSL2 MTHFD1L MTMR10 MTMR14 MTSS1 MX1 MXI1 MYCBP2 MYF6 MYL12A MYL12B MYL6 MYLIP MYO1E MYO9A MYO9B NAA38 NAAA NABP1 NAF1 NCEH1 NCOA2 NCOA3 NDUFA11 NDUFA3 NDUFB1 NDUFB2 NDUFB7 NDUFC1 NDUFC2 NDUFV2 NEDD4L NEDD9 NETO2 NFAT5 NFATC2 NFATC3 NFKB1 NFKBID NFKBIZ NFX1 NIN NIPBL NKG7 NME1 NME2 NOP10 NR3C1 NR4A2 NR4A3 NRF1 NRG1 NRIP1 NSA2 NSMCE2 NUFIP2 NUMB NUP107 NUP98 NUTF2 OAZ1 ORAI2 OSBPL10 OSBPL8 OSBPL9 OSTF1 OXR1 P2RX4 PACS1 PAG1 PAK3 PALM2AKAP2 PAN3 PARP8 PARVG PAX5 PCM1 PCMTD1 PDCD6 PDCL3 PDE3B PDE7A PDK1 PDS5A PDXDC1 PDZD8 PEBP1 PECAM1 PELI1 PER1 PER3 PEX14 PFDN5 PFN1 PGM2L1 PHF1 PHF20 PHF21A PHF3 PHIP PI4K2B PIAS1 PIK3AP1 PIK3C2A PIK3R5 PIP4P1 PIP5K1B PITPNC1 PITPNM2 PJA2 PKN2 PLAAT4 PLAC8 PLCG2 PLEKHA2 PLEKHG1 PNO1 PNRC1 POLR1F POLR2F POM121C PPFIA2 PPM1D PPP1CA PPP1R12A PPP1R15A PPP1R16B PPP2R5C PPP3CA PPP6R3 PPTC7 PRDM10 PRDM2 PRDX1 PREP PRKCB PRKCE PRKCH PRKCQ PRMT3 PRR13 PRR14L PRRC2B PRRC2C PSMA4 PSMB3 PTBP2 PTBP3 PTMA PTPRC PTRHD1 PUM1 PYURF QRICH1 RAB11A RAB1A RAB2A RAB37 RAB8B RABGAP1L RAD51B RAF1 RALA RALGAPA1 RALGPS2 RAMP1 RANBP9 RAPGEF1 RAPGEF2 RAPGEF6 RASA2 RASGEF1B RB1CC1 RBM27 RBM33 RBM5 RBMS1 RBPJ RCC1 RCOR1 REL RELB RELL1 RERE RETREG1 RFLNB RFX3 RGS1 RGS13 RGS16 RICTOR RIOK3 RIPK1 RIPOR2 RLF RLIM RNF103 RNF149 RNF169 RNF181 RNF185 RNF38 RNGTT RORA RPL34 RPL38 RPL39 RPRD1B RPRD2 RPS21 RPS24 RPS27 RPS27L RPS28 RPS29 RPS6KA3 RRAS2 RSF1 RTP5 RTRAF RYBP S100A10 S100A4 S1PR4 SAFB SAMD8 SAP30BP SAT1 SATB1 SCAF11 SCAF4 SCAF8 SCAPER SCLT1 SDE2 SEC22B SEC23A SEC24B SECISBP2L SELENOS SELENOW SEM1 SENP2 SENP5 SENP6 SERINC1 SESN3 SETD2 SETD5 SETD7 SETX SF3B1 SF3B5 SFSWAP SH3BGRL SH3KBP1 SHPRH SIK3 SIN3A SINHCAF SIPA1L3 SKAP1 SLAIN2 SLC2A3 SLC38A1 SLC43A2 SLC43A3 SLC4A7 SLC71A1 SLCO5A1 SLIRP SMCHD1 SMG1 SMN1 SMURF2 SNRK SNRPB2 SNRPD2 SNRPE SNX13 SNX29 SNX9 SOD1 SORBS3 SORL1 SOS1 SOS2 SP4 SPAG9 SPINT2 SPOCK2 SPPL2A SPPL3 SPTBN1 SQSTM1 SREBF2 SREK1 SRP14 SRPRA SRSF4 SSBP2 SSH2 ST13 STAG1 STK17A STT3B STX5 STYK1 SUCO SUMO1 SUMO2 SUMO3 SWAP70 SYNE1 SYNE2 TAGAP TALDO1 TANGO6 TAOK1 TAP2 TBC1D1 TBC1D14 TBC1D15 TBC1D23 TBC1D2B TBC1D5 TBL1XR1 TBL3 TC2N TCF12 TCF7 TCP11L2 TDRD3 TFDP2 TGFBR2 THAP5 THEMIS TIFA TM9SF3 TMEM123 TMEM131 TMEM132B TMEM135 TMEM14C TMEM164 TMEM171 TMEM71 TMSB4X TMX4 TNFAIP3 TNFRSF13C TNIK TNKS TNKS2 TNRC6B TP53BP1 TPD52L1 TRA2A TRAF3 TRAPPC10 TRAPPC3 TRAPPC9 TRIP12 TRPM7 TRPS1 TSC22D2 TSHZ2 TTC17 TTC28 TUT4 TUT7 TYROBP UAP1 UBA52 UBAC2 UBE3A UBL5 UBR2 UBR3 UBR5 UBXN4 UFC1 UQCR11 USP22 USP34 USP36 USP47 USP6NL USP9X UTRN UTY VAMP8 VAV3 VPS13B VPS39 VPS54 VTI1A WAC WASF2 WDR75 WDR83OS WNK1 WSB1 WWP2 XRN1 XYLT1 YLPM1 YME1L1 YTHDC1 ZBTB10 ZBTB11 ZBTB43 ZBTB46 ZC3H12B ZC3H18 ZC3H7A ZCCHC7 ZDHHC20 ZEB1 ZER1 ZFAND3 ZFC3H1 ZFP36 ZFP36L1 ZHX2 ZMYND11 ZNF236 ZNF292 ZNF326 ZNF331 ZNF394 ZNF407 ZNF451 ZNF460 ZNF502 ZNF580 ZNF638 ZNF644 ZNF654 ZNF800 ZNFX1 ZRANB1 ZSWIM6 ZZEF1

Column: NIHMS2219863-supplement-3.xlsx-4_WPI_Myeloid_PBMC-gene
Genes (14): ATF3 ATP9B BRI3 BTG2 CD38 CD69 CD83 GZMB LY6D NOCT PMAIP1 PPP1R14A RPL34 S100A8

Column: NIHMS2219863-supplement-3.xlsx-21_WPI_TNK_PBMC-gene
Genes (273): ABCA1 ABHD12 ABHD5 ACTR3 ADAM10 ADAM23 AIF1 AMOT APLP2 APOBEC3C ARHGAP24 ARHGAP31 ARL5B ATF3 ATP2B1 ATP5MJ BACH1 BANK1 BASP1 BCL11A BHLHE40 BTG2 BTK C1QB C5AR1 CAMP CARD9 CCDC88A CCND2 CD14 CD163 CD164 CD19 CD1C CD28 CD300H CD40 CD68 CD74 CD79A CD79B CD83 CEBPD CFD CGGBP1 CIBAR1 CLEC2B CLINT1 COX7A2L CPM CPVL CSF1R CSF3R CST3 CTSS CXCL16 CXCL8 CYBB DBNL DDX21 DUSP2 EAF2 EEA1 EEFSEC EGR1 ELF4 EPS8 ETS2 EXOC6 F13A1 FCER2 FCGR2B FCHSD2 FCRL1 FCRLA FGD2 FGR FKBP9 FN1 FOS G0S2 GAPT GCNT4 GLUL GNG2 GPR132 GRB2 GZF1 H2AC20 HBB HCK HCRT HELB HHEX HNRNPH1 HNRNPL HVCN1 ID3 IDO1 IER2 IFI16 IFI27 IFI30 IKZF3 IL13RA1 INPP5D INPPL1 IPMK IRAK2 IRF1 IRF8 JAK1 KBTBD8 KCNE3 KCTD12 KIAA0040 KIF2A KLF10 KLF2 KLF3 KLF4 KLF6 LBR LDB2 LPL LRRC25 LRRK2 LYN LYZ MACF1 MAFB MAGEF1 MAP3K8 MARCHF1 MEF2C MIEN1 MILR1 MNDA MPEG1 MS4A1 MS4A7 MTIF3 MTPN MUC19 MYL9 NAV1 NCF1 NDUFV2 NFATC1 NFKBIA NGLY1 NIBAN3 NR3C1 NR4A2 NR4A3 OGT OLFM1 OSBPL11 OSTM1 PADI2 PALM2AKAP2 PDE4D PER1 PET100 PHACTR4 PILRA PLBD1 PLD4 PNRC1 PRCP PSAP RAB37 RAB3GAP1 RAD23B RAMP2 RAP2B RASGEF1B RBM12 RENBP RGS16 RGS19 RGS2 RHEBL1 RHOB RNASET2 RNF144B RNF149 RNMT RPL21 RPL22L1 RPL23 RPL23A RPL31 RPL34 RPL37 RPL38 RPL39 RPL41 RPS11 RPS17 RPS21 RPS27 RPS27A RPS29 RRP36 RUBCNL S100A8 S100A9 S1PR1 S1PR4 SCAMP2 SCIMP SEC62 SELENOP SELENOT SERPINB1 SERPINB9 SERTAD1 SETX SIGLEC11 SIRPA SKIL SLC15A3 SLIRP SMAD7 SMARCA5 SNX18 SNX3 SP4 SPI1 SPN SRSF5 STT3B SWAP70 SYNCRIP TBC1D9 TCF4 TCL1A TFCP2 THBS1 TIPARP TIPE3 TLR10 TLR4 TMEM154 TMEM165 TMPO TMX4 TNFRSF13C TNFSF13 TNFSF9 TOB2 TRA2B TREML1 TRIM52 TSC22D4 TUBB1 TXNIP UBE2T USP48 USP6NL VCAN VMO1 VPREB3 VRK3 WASF2 WDFY4 XKRX YIPF5 ZFP36 ZFP36L1 ZNF296 ZNF688

Column: NIHMS2219863-supplement-3.xlsx-21_WPI_TNK_MesLN-gene
Genes (104): ACSL3 ACTL6A ARHGEF40 ATP5MK ATP8A1 AZU1 BBC3 BCL2L14 BCL3 CAMP CDA CDKN1B CEBPB CFD CISH CPOX CRISP3 CTSG CXCL8 CXCR4 DDR2 DEFA1B DRC9 EIF2AK4 ELANE ELL2 EML4 FCGR2B FNBP4 GABARAPL1 GCA GLTP GLUL HERPUD1 HPS6 IFI27 IFI44 IFI44L IFIT1 IFIT2 IFIT3 IL21 INSIG1 ISCA1 ISG15 JAK1 KLF5 KLF9 KMT2E LCN2 LONP2 LRRIQ3 LTF LY96 MAP9 MED19 MMP9 MOB3B MPP7 MRPL35 MX1 MX2 NDUFB1 NR3C1 NR4A3 OAS2 OASL ORM1 OSER1 P2RX5 PADI4 PGLYRP1 PLBD1 PLK3 PNRC1 PRTN3 PRXL2C PSD4 RAB35 RBSN RORA RPL34 RPL41 RPS27 RPS27A RPS29 RSAD2 S100A8 S100A9 S100P SARAF SENP2 SLC71A1 SLIRP TM4SF5 TMEM258 TNFRSF10C TNFSF11 UBD VCAN YPEL5 ZFP82 ZNF394 ZNF574

Column: NIHMS2219863-supplement-3.xlsx-21_WPI_TNK_PeriLN-gene
Genes (185): ACTL6A ALDH16A1 ANAPC13 ANKRD12 AOPEP AREG ARHGAP12 ATP2B1 ATP5MK ATP8A1 AZGP1 AZU1 BACH2 BBC3 BRAF BTLA CAMP CCL3 CDC14A CDKL2 CDKN1B CNST CRY1 CSGALNACT2 CXCL13 CXCR4 DDX60 DEFA1B DENND4A DNAJB6 DNM3 DRC9 DUSP4 ELANE ELL2 EML4 EPB41 ERN1 ERRFI1 EZR FBXO42 FBXO6 FBXW11 FCRL6 FNBP4 FOXN3 FOXP1 G3BP2 GAB2 GIMAP8 GOLGA4 GON7 GPBP1 GPCPD1 GPR146 GSK3B HECW2 HERC5 HERC6 HERPUD1 HNRNPA0 HSPA5 IFI27 IFI44 IFI44L IFI6 IFIT1 IFIT2 IFIT3 IL17RA INSIG1 IRS2 ISG15 JAK1 KCNQ5 KLF3 KLF9 KMT2E LCN2 LEMD3 LTF MALT1 MAPK8 MED19 MMD MMP9 MPP7 MPPED2 MRPL13 MT1E MT1X MT2A MX1 MX2 NBEAL1 NDUFB1 NEMP1 NOM1 NOTCH1 NR3C1 NR4A3 NRBF2 NRIP1 NUFIP1 OAS2 OASL OSBPL8 P2RY8 PADI4 PDE4B PDE4D PGLYRP1 PHIP PITPNM1 PLA2G2D PLAAT2 PLK3 PNRC1 PPIL4 PPP1CB PRP4K PRTN3 PRXL2C RERE RHBDL3 RHOBTB3 RIGI RMP64 RORA RPIA RPL34 RPL41 RPS27A RRP1B RSAD2 S100A8 S100A9 S1PR1 SAFB2 SARAF SATB1 SECISBP2 SEM1 SENP6 SFSWAP SGPL1 SIK3 SLAMF6 SLC2A3 SLC30A9 SLC35D1 SLC4A7 SLFN5 SNRK SPATS2L SPRY2 SSBP2 STAMBPL1 STK38L TAF4B TEX22 TGFB1 TIGAR TLE1 TMEM140 TMEM258 TMEM60 TNFSF11 TNRC6B TOGARAM1 TSTD2 USP18 USP3 UXS1 VPS54 WDR33 YPEL4 YPEL5 ZDBF2 ZFP36L2 ZNF165 ZNF394 ZNF548 ZNF614 ZNF831

Column: NIHMS2219863-supplement-3.xlsx-21_WPI_TNK_Bone_marrow-gene
Genes (18): CAMP CDC25B CTLA4 DDR2 DEFA1B FOS ICA1 LTF MAF MT1E MT1X MT2A PDCD1 RGS1 RPL34 RPL41 S100A8 S100A9

Column: NIHMS2219863-supplement-3.xlsx-21_WPI_TNK_Spleen-gene
Genes (13): CAMP DEFA1B LCN2 LTF MT1X MT2A PGLYRP1 RPL34 RPL41 S100A8 S100A9 SLC30A1 WFDC2

Column: NIHMS2219863-supplement-3.xlsx-21_WPI_Bcell_PeriLN-gene
Genes (40): ADGRG1 AKAP12 ARL4A ARPP21 CAMP CAV1 CCL17 CLINT1 COL6A3 DEFA1B DNTT DPYD ELANE ERG GNG11 HSPA1A IFIT1 LEF1 LMNA LTF MMP9 NR4A3 NREP NUCB2 PDE4B PGLYRP1 PITPNM2 PMP22 PPP1R1B RHOBTB3 ROBO2 RPL34 RPL41 S100A9 SELENOM SMIM3 TMEM171 TMSB15A TRPV1 YPEL5

Column: NIHMS2219863-supplement-3.xlsx-21_WPI_Myeloid_MesLN-gene
Genes (16): CCDC50 CCL17 CLEC9A CST3 CXCL10 CXCL16 FSCN1 GPNMB GZMB HMOX1 LAMP3 LILRA4 S100A8 S100A9 SAMTOR STAB1

Column: NIHMS2219863-supplement-3.xlsx-21_WPI_Myeloid_PeriLN-gene
Genes (14): AZU1 CCL8 CTSG CXCL9 DEFA1B ELANE ISG15 MMP12 MPO NFE2 PRSS57 PRTN3 RETN SERPINB10

Column: NIHMS2219863-supplement-3.xlsx-54-66_WPI_Bcell_PBMC-gene
Genes (1714): ABCB10 ABHD13 ABHD17A ABHD17C ABT1 ABTB3 ACAA2 ACAP2 ACAP3 ACBD3 ACLY ACTB ACTL6A ADAP1 ADARB1 ADAT3 ADCK1 ADCK2 ADCK5 ADIPOR1 ADO ADPRS ADRB1 ADSS2 AEBP2 AGA AGBL2 AGFG1 AGGF1 AGK AGPAT3 AGPAT5 AHCYL1 AHCYL2 AIDA AIF1 AKAP17A AKAP7 AKAP8L AKIRIN2 AKR1A1 AKR7A2 AKT1 ALDH2 ALKBH7 ALYREF AMBRA1 AMFR ANGPTL1 ANKLE2 ANKRD11 ANKRD13D ANKRD16 ANKRD40 ANKRD42 ANKRD55 ANKRD9 ANKS1B ANKS6 ANO8 ANP32A ANXA1 AP3D1 AP3S1 AP5B1 APLF APPL2 AQP9 ARAP1 ARF5 ARF6 ARHGAP26 ARHGAP45 ARHGDIB ARHGEF1 ARHGEF5 ARID3A ARIH1 ARL11 ARL2BP ARL4C ARL4D ARL6IP1 ARL8A ARMC7 ARPC1B ARPC2 ARPC3 ARPC5L ARRB1 ARRDC2 ARRDC4 ASAP1 ASB1 ASB8 ASPHD2 ASXL1 ATAT1 ATG12 ATG4D ATMIN ATP11C ATP13A1 ATP13A2 ATP13A3 ATP2A2 ATP2A3 ATP5MC2 ATP5PB ATP6AP1 ATP6V0A1 ATP6V0C ATP6V0D1 ATP6V0E1 ATP6V1F ATP6V1G1 ATP8B2 ATRIP ATXN2L ATXN7L3 AURKAIP1 AVEN AXIN1 B2M B3GALT6 B4GALT2 BAG2 BAHD1 BAP1 BASP1 BATF3 BCAP31 BCAS2 BCL11B BCL2A1 BCL3 BCL7A BCL7B BCL7C BCL9 BCL9L BCOR BECN1 BHLHE40 BICD2 BLNK BLOC1S1 BLOC1S2 BMP2K BMPR1A BNIP3L BOD1 BOD1L1 BPNT2 BRD1 BRD10 BRD4 BRD7 BRF1 BRI3 BRI3BP BRK1 BRMS1 BRPF3 BST1 BTBD3 BTBD6 BTF3 BTG1 BUD23 C2CD2L CA5B CA6 CAB39 CACNA1A CACNA1C CACNA2D4 CACTIN CALM1 CALM2 CALY CAMK4 CAMP CAPG CAPNS1 CAPRIN2 CAPZB CARM1 CARMIL1 CARMIL2 CARS2 CASD1 CAVIN2 CBFA2T3 CBX4 CBX7 CCDC102A CCDC107 CCDC126 CCDC146 CCDC71L CCDC88B CCDC9 CCDC92 CCL5 CCM2 CCNF CCNI CCNL1 CCNL2 CCNQ CCNY CCR7 CCSAP CD226 CD247 CD28 CD3E CD48 CD5 CD6 CD68 CD69 CD7 CD72 CD81 CD8A CD8B CD99 CDADC1 CDAN1 CDC123 CDC16 CDC25A CDC34 CDC42 CDC42BPB CDC73 CDH23 CDIPT CDK13 CDK16 CDK2AP1 CDK9 CDKL5 CDKN1C CDR2 CDS2 CDT1 CDV3 CDYL CEBPB CENPA CENPB CENPE CENPP CENPV CEP104 CEP120 CEP19 CEP192 CEP350 CEP78 CERS2 CFAP44 CFD CFDP1 CFL2 CFP CHCHD7 CHD2 CHERP CHFR CHID1 CHKA CHMP2A CHMP3 CHMP4B CHRM3 CHST10 CHST11 CHST14 CIB1 CITED2 CIZ1 CLEC11A CLEC1B CLK2 CLK4 CLPTM1L CLTA CLTB CLUH CMIP CMTM6 CMTM8 CNNM3 CNOT11 CNOT2 CNOT8 COMMD1 COMMD7 COPRS COPS6 COTL1 COX16 COX19 COX4I1 CP CPOX CPSF1 CPSF4 CPSF6 CPVL CR1 CR2 CREB1 CREB3L4 CREBZF CRLF3 CRLS1 CRTC2 CRTC3 CRYL1 CSNK1E CSNK1G2 CSNK2A2 CSNK2B CST3 CST7 CSTB CTBP1 CTCF CTDNEP1 CTDSP2 CTNNB1 CTSD CTSH CTSW CTU1 CXXC5 CYFIP2 DAZAP1 DAZAP2 DBI DBP DCAF15 DCTD DCXR DDA1 DDIT3 DDR2 DDT DDX11 DDX5 DDX51 DENND11 DENND1A DENND1B DENND4B DEXI DGAT1 DGKH DGKZ DHRS11 DHRS3 DHX36 DHX38 DMAC2L DMWD DNAJB2 DNAJB6 DNAJB9 DNLZ DNM2 DONSON DOT1L DPH3 DPP4 DPY19L1 DSN1 DSTN DTX1 DTX4 DUS1L DUSP1 DUSP22 DUSP5 DUSP7 DVL3 DYNLL2 DYNLRB1 DYNLT1 DYNLT3 DYRK1A DYRK1B DYRK2 E2F1 E2F2 E2F4 E2F5 EAPP EDARADD EDC4 EEF1A1 EEF1B2 EEF2 EFEMP2 EFHD2 EGLN1 EGLN3 EHBP1L1 EI24 EID2 EIF1 EIF2B5 EIF3B EIF3H EIF3K EIF3L EIF4E2 EIF4EBP2 EIF4G1 EIF4G2 EIF4G3 ELAC2 ELF4 ELK3 ELK4 ELOVL5 EMC7 EMD EMILIN2 EML3 EMP3 ENDOG ENHO ENTR1 EPC2 EPHB6 EPM2A EPN1 ERF ERO1A ERP27 ERP29 ESYT1 ESYT2 ETFB ETS1 ETS2 ETV6 EVI2B EVI5L EXOSC6 FADS3 FAM107B FAM117A FAM120A FAM120AOS FAM135A FAM149B1 FAM162A FAM167A FAM168B FAM171A2 FAM193A FAM216B FAM32A FAM76B FAM89A FAM89B FAM91A1 FANCE FANCL FAU FBH1 FBRS FBRSL1 FBXL12 FBXL17 FBXL6 FBXO32 FBXO45 FBXO46 FBXW4 FBXW5 FBXW8 FCRL1 FDX1 FEZ2 FILIP1L FIS1 FKBP1A FKBP8 FLI1 FLNA FLT3LG FMNL1 FN1 FNBP4 FNDC10 FNTA FOLR2 FOSB FOXJ2 FOXK1 FOXK2 FOXM1 FOXO1 FOXO3 FOXP4 FOXRED1 FRAT2 FRYL FUBP1 FUNDC1 FUOM FXR2 FXYD5 FYB1 FZD2 FZR1 GABARAP GABARAPL1 GABARAPL2 GALNT10 GALNT12 GALNT2 GANAB GATA3 GATAD1 GATAD2B GBA2 GCSH GGA2 GGH GIGYF1 GIMAP5 GIMAP7 GIT1 GKAP1 GLCCI1 GLG1 GLRX GLRX2 GLRX5 GLS GLUL GMCL1 GMEB1 GMFG GNA12 GNA13 GNAI2 GNB1 GNG10 GNG11 GNLY GOLGA3 GOLPH3 GP1BB GPCPD1 GPR137 GPR137B GPR153 GPR171 GPSM1 GPSM3 GPX4 GRAMD1A GRAMD4 GRAP2 GRK2 GRK6 GRPEL2 GRSF1 GSK3A GSPT1 GSTP1 GTF2F2 GTF2H2 GTPBP2 GTPBP6 GXYLT1 GZMA GZMB GZMH GZMK GZMM H1-10 H2AC14 H2AC15 H2AC20 H6PD HABP4 HDAC3 HDAC7 HDDC2 HDGF HDGFL2 HECA HECTD4 HEG1 HELZ2 HEMGN HERPUD1 HES6 HEXIM1 HGSNAT HIGD1A HINT1 HINT2 HIP1R HIPK1 HIPK2 HLCS HMGN1 HMGN4 HNRNPA1 HNRNPAB HNRNPD HNRNPDL HNRNPH1 HNRNPL HNRNPM HNRNPU HNRNPUL2 HOMER3 HOXB7 HRAS HS6ST1 ICA1L ICAM3 ICE1 ID2 IDUA IER5 IFFO2 IFI16 IFI30 IFNG IFT54 IFT80 IGFLR1 IK IKBIP IKZF1 IL10RA IL27RA IL6ST IL7R IMPA1 IMPA2 INF2 INO80 INO80B INPP4B INPP5A INPPL1 INSR INSYN2B INTS6 INTS6L IP6K1 IPCEF1 IQGAP2 IQSEC1 IRAK1 IRF2BP1 IRF2BPL ISCA1 ISG20 ITGA2B ITGA4 ITGA6 ITK ITM2B ITPA ITPR3 JADE2 JAK3 JDP2 JMJD8 JMY JUND KANSL1L KANSL3 KAZN KBTBD2 KBTBD4 KCMF1 KCNIP3 KCNMB4 KCNQ1 KCTD17 KCTD2 KDM1A KDM2B KDM3B KDM4B KDSR KHDRBS1 KHDRBS3 KHNYN KIAA0930 KIAA1143 KIAA2013 KIF11 KIF21B KIF5B KLC2 KLF13 KLF16 KLF2 KLF9 KLHDC10 KLHL17 KLHL5 KLRD1 KLRG1 KMT2A KMT2B KMT2D KMT2E KMT5A KPNA4 KRAS KRT10 KSR1 KXD1 LACTB LAMP1 LAMTOR1 LAP3 LAPTM4A LAPTM5 LARP1 LARP4B LAT LCK LCMT1 LDB1 LEF1 LEMD2 LENG8 LEPROTL1 LFNG LHFPL6 LIG3 LIMD1 LIMK1 LITAF LLGL1 LMO2 LMO4 LMO7 LONP1 LONRF1 LPCAT1 LRCH4 LRPAP1 LRRC18 LRRC25 LRRC45 LRRC56 LRRK1 LSM11 LSM14A LSM14B LYL1 LYZ LZTS3 M6PR MAFB MAFG MAGT1 MALSU1 MAN1A1 MAN2A2 MAOB MAP1LC3B MAP2K2 MAP2K4 MAP3K1 MAP3K10 MAP3K3 MAP3K8 MAP4K4 MAP4K5 MAP7D1 MAPK1 MAPK14 MAPK3 MAPK9 MAPKAP1 MAPKAPK3 MAPRE1 MARCHF2 MARCHF5 MARCHF8 MARK2 MARK3 MARK4 MAST2 MAZ MBD2 MBD3 MBD4 MBOAT7 MCL1 MCMBP MCUB MDFIC MEA1 MED10 MED14 MED19 MED27 MED29 MED30 MED7 MED9 MEF2D MET METRNL MEX3C MFHAS1 MFN1 MFSD12 MGAT2 MGAT4A MGAT4B MICALL1 MICU3 MIDEAS MIDN MIEN1 MKI67 MKNK2 MLLT1 MLXIP MMP25 MOB2 MOGS MORC2 MOSMO MPG MPND MPRIP MPST MRGBP MRPL27 MRPL34 MRPL41 MRPL44 MRPL55 MRPS27 MRPS5 MS4A1 MSANTD2 MSL1 MTA1 MTA3 MTCH2 MTCL2 MTCP1 MTERF4 MTG2 MTHFSD MTMR12 MTPN MTSS2 MUS81 MXD4 MXRA7 MYADM MYBL2 MYC MYL12A MYL12B MYL6 MYO1C MYO9B MZT2B N4BP1 NAA20 NAA25 NAA30 NAA60 NACA NACC1 NADK NAGLU NAPA NASP NCF4 NCK1 NCK2 NCOA6 NCOR1 NCOR2 NDUFA2 NDUFAF3 NDUFAF4 NDUFB11 NDUFB9 NDUFS4 NDUFV2 NEDD8 NEIL1 NELFB NENF NF1 NFATC1 NFATC2IP NFIL3 NFIX NIN NINJ1 NIP7 NKAP NKG7 NME3 NME4 NMI NMT1 NNT NOSIP NPHP3 NPLOC4 NPTN NR1D2 NR2F6 NRAS NRBP1 NRGN NRIP1 NSD2 NSD3 NSMCE3 NSMF NT5C2 NT5C3B NT5DC3 NTNG2 NUDT3 NUDT4 NUDT8 NUFIP2 NUP155 NUP210 NUPR2 NXT1 OAZ1 OCIAD1 ODC1 OGFR OGFRL1 OGT OPN3 OPTN ORAI1 OS9 OSBP OSBPL10 OSER1 OSGIN2 OSTF1 OTUD1 OTUD5 OTUD6B OTULIN OXLD1 PABPC1 PABPC1L PACS1 PACS2 PAK2 PANK2 PANK3 PAQR3 PARP14 PATZ1 PAXBP1 PBRM1 PBX2 PBXIP1 PCBD2 PCBP1 PCBP2 PCED1B PCF11 PCGF1 PCNP PCNX1 PDCD7 PDE6D PDS5A PET117 PEX10 PEX6 PF4V1 PFDN2 PFKFB4 PGAM5 PGAP6 PGGHG PGLS PGP PGRMC2 PHC2 PHC3 PHF10 PHF2 PHF23 PHF5A PHYH PI4K2A PI4K2B PI4KA PICALM PIGC PIK3C2B PIN1 PINK1 PIP4K2A PIP5K1C PITPNA PITPNM1 PKIG PKM PKN1 PLAAT3 PLAC8 PLCB2 PLCL2 PLD3 PLEKHA2 PLEKHA3 PLEKHB2 PLEKHM2 PLEKHO1 PLXNA3 PLXNB2 PMEPA1 PML PNISR PNPLA2 PNRC2 POGK POLG POLR1B POLR1F POLR2D POLRMT POMP PORCN POU2F2 PPDPF PPFIA1 PPIA PPM1A PPP1CA PPP1CC PPP1R13B PPP1R14B PPP1R35 PPP1R3F PPP2CB PPP2R2D PPP2R5A PPP2R5C PPP3CB PPP4C PPP6R1 PRCP PRDX6 PREX1 PRKACA PRKAR2A PRKAR2B PRKCB PRKCD PRKCQ PRKD2 PRKRA PRNP PRR13 PRR5 PRRC2A PRSS36 PSD4 PSMA1 PSMB5 PSMB9 PSMC5 PSMD13 PSMD9 PSME4 PSMG4 PSPC1 PTAR1 PTGDR PTK2B PTOV1 PTP4A2 PTPMT1 PTPN11 PTPN18 PTPN2 PTPRA PTPRCAP PTRHD1 PUDP PURB PWWP2B PXDC1 QDPR QKI R3HDM2 RAB11FIP2 RAB11FIP3 RAB12 RAB14 RAB21 RAB40C RAB5A RABIF RAC2 RAD23B RAD9A RALA RALBP1 RALY RAMAC RANBP9 RAP1B RAP2A RAP2B RAP2C RAPGEF1 RARA RASA3 RASGRP1 RBAK RBBP6 RBFA RBM15B RBM26 RBM28 RBM38 RBM39 RBM48 RBM8A RC3H1 RCAN1 RCAN3 RCC1L RCC2 REEP5 RELL1 REPIN1 REST RETREG1 RETREG2 REXO1 RFLNB RFNG RFX7 RFXAP RGP1 RGS1 RGS10 RGS2 RHBDD2 RHNO1 RHOA RHOB RHOC RHOG RHOQ RIC1 RIPOR1 RMND5A RMND5B RNASEH1 RNASEH2A RNASEH2C RNASEK RNASET2 RNF113A RNF114 RNF126 RNF13 RNF130 RNF139 RNF144A RNF157 RNF19B RNF214 RNF215 RNF220 RNF31 RNF7 RNFT1 RNPEPL1 RNPS1 ROCK2 RPIA RPL10 RPL11 RPL12 RPL17 RPL18 RPL19 RPL22 RPL24 RPL29 RPL41 RPL5 RPL7A RPL8 RPLP0 RPN1 RPS2 RPS4X RPS4Y1 RPS7 RPSA RRAGC RRAS RRP36 RSAD1 RSU1 RTCA RTN4 RTP5 RTRAF RUFY1 RUFY3 RUNX3 RYK S100A10 S100A11 S100A4 S100A8 S100PBP S1PR1 SACS SAMD1 SAMD4B SAP130 SAP18 SAP30 SAP30L SARAF SART1 SAT1 SATB1 SBF1 SBK1 SBNO2 SCAMP2 SCAND1 SCAP SCN2A SDHC SEC16A SEC24C SEC24D SEL1L3 SELENOK SELENOT SELENOW SENP3 SEPHS1 SERF2 SERP1 SERPINA1 SERPINB1 SERPINB9 SERTAD1 SERTAD3 SET SETD1A SF1 SF3B3 SF3B6 SFPQ SGK1 SGPP1 SGSM2 SH2B2 SH2B3 SH2D1A SH2D2A SH3BGRL SH3BGRL3 SH3BP1 SH3GL1 SH3GLB2 SHISA8 SIAH2 SIDT1 SIK1 SIN3B SIPA1 SIRT1 SKAP1 SKP1 SLAMF6 SLBP SLC12A2 SLC12A7 SLC15A3 SLC15A4 SLC25A23 SLC25A28 SLC25A32 SLC25A37 SLC25A42 SLC2A4RG SLC35D2 SLC36A4 SLC38A2 SLC38A6 SLC49A4 SLC66A2 SLC6A8 SLC71A2 SLC7A5 SLK SMAD4 SMAP2 SMARCA4 SMARCC1 SMARCD2 SMIM12 SMIM26 SMIM3 SMURF1 SNAPC1 SNAPIN SNN SNRNP35 SNRNP70 SNRPN SNTB2 SNU13 SNX17 SNX25 SNX3 SNX30 SOCS1 SOCS7 SOD1 SPAG7 SPAG9 SPATS2L SPEN SPG21 SPINDOC SPINT2 SPTAN1 SRF SRGN SRI SRP14 SRRD SRRM2 SRSF1 SRSF11 SRSF2 SRSF9 SS18L2 SSBP3 SSBP4 SSNA1 SSU72 ST14 ST3GAL2 STAC3 STAT3 STAT4 STAT5B STIMATE STK17A STK24 STK32C STK35 STK40 STMN3 STRAP STRBP STRN STRN3 STRN4 STX11 STX16 STXBP3 STYXL1 SUMO1 SUMO2 SUN2 SUZ12 SVBP SWI5 SYMPK SYNRG SYVN1 TACC1 TADA2B TAF10 TAF1C TAF5L TAF6L TALDO1 TAMALIN TANC1 TAPBP TAPT1 TARBP1 TARDBP TARS1 TASOR TATDN2 TATDN3 TBC1D1 TBC1D10B TBC1D9 TBCB TBK1 TCEA2 TCERG1 TCF25 TCF3 TCF7 TCFL5 TCP1 TCTN1 TDRD7 TEDC1 TENT4A TEPSIN TERF2 TERF2IP TESC TESK1 TEX14 TFDP1 TFDP2 TFEB TGFB1 TGFBR1 TGFBRAP1 THAP11 THAP12 THAP4 THEMIS THUMPD1 TIAM1 TIGAR TIMM9 TIMP1 TKT TLE3 TLE5 TLK2 TLN1 TLNRD1 TLR9 TM9SF2 TM9SF3 TMBIM4 TMBIM6 TMED3 TMEM127 TMEM131 TMEM158 TMEM160 TMEM161A TMEM165 TMEM185B TMEM203 TMEM214 TMEM230 TMEM238 TMEM243 TMEM248 TMEM250 TMEM255B TMEM259 TMEM268 TMEM41A TMEM50A TMEM59 TMEM63B TMEM65 TMEM80 TMPO TMTC1 TNFAIP8 TNFRSF13B TNFRSF13C TNFRSF1A TNFSF12 TNK1 TNS1 TOB1 TOMM22 TOMM6 TOP2B TOR4A TOX4 TP53BP2 TP53I11 TP53I13 TP53RK TP63 TPM2 TPP2 TRA2A TRAF3 TRAK1 TRAPPC10 TRAPPC12 TRAPPC14 TRAPPC2L TRIM22 TRIM24 TRIM25 TRIM28 TRIM33 TRIM44 TRIM47 TRIM6 TRIM65 TRIOBP TRIR TRMT10C TSPAN18 TSPAN2 TSPAN32 TSPAN33 TSPO TSPYL5 TSR2 TTC19 TTC39C TTC7A TTL TTLL11 TTLL3 TTYH3 TUB TUBB1 TULP4 TXK TXNDC11 TXNDC5 TXNL4A UBA52 UBAC1 UBALD1 UBALD2 UBC UBE2D2 UBE2D3 UBE2E1 UBE2G2 UBE2H UBE2J1 UBE2L3 UBE2M UBE2O UBE2R2 UBE2S UBE2Z UBE3A UBE3C UBLCP1 UBN1 UBN2 UBP1 UBR4 UBTF UBXN1 UBXN4 UCK2 UHRF2 ULK2 ULK4 UNC119 UNC93B1 UNK UPF1 UPF3A URI1 USF3 USP10 USP19 USP24 USP25 USP4 USP7 UXT VAC14 VAMP5 VAT1 VAV2 VAV3 VCAN VEGFB VOPP1 VRK1 VSIR VTI1B WAPL WDR64 WDR81 WDR83OS WDR86 WEE1 WHAMM WHRN WRNIP1 WSB2 WSCD1 WTAP XKR6 XPO6 XRN2 YPEL3 YPEL5 YRDC YTHDF1 YTHDF2 YWHAB YWHAG YWHAH YY1 ZBTB22 ZBTB24 ZBTB44 ZBTB7A ZC3H14 ZC3H4 ZCCHC3 ZDHHC12 ZDHHC14 ZDHHC18 ZDHHC21 ZDHHC8 ZFAND2A ZFAND6 ZFP36 ZFP36L1 ZFP91 ZFPM1 ZHX3 ZMIZ1 ZMIZ2 ZMYM4 ZMYND11 ZMYND19 ZNF12 ZNF200 ZNF207 ZNF219 ZNF25 ZNF251 ZNF256 ZNF276 ZNF283 ZNF296 ZNF318 ZNF319 ZNF335 ZNF354A ZNF358 ZNF362 ZNF367 ZNF384 ZNF428 ZNF445 ZNF473 ZNF502 ZNF513 ZNF579 ZNF581 ZNF592 ZNF595 ZNF598 ZNF629 ZNF641 ZNF652 ZNF687 ZNF703 ZNF710 ZNF775 ZNF787 ZNF862 ZNF865 ZNHIT1 ZNRF2 ZNRF3 ZSCAN1 ZSCAN18 ZSCAN26 ZSWIM7 ZSWIM8 ZXDB ZXDC

Column: NIHMS2219863-supplement-3.xlsx-54-66_WPI_Myeloid_MesLN-gene
Genes (311): ABHD17A ABHD6 ADAM19 ADD1 AFDN AGFG1 AKAP13 AKAP17A AKAP8L AKNA AKT1 ALYREF AMFR AMN ANKRD39 ANTXR2 AP5Z1 ARAP2 ARF3 ARF6 ARHGAP22 ARHGEF3 ARIH1 ASAP1 ATF7 ATP8A1 ATXN2L ATXN7 B3GALT6 BASP1 BATF3 BCL2 BCL7C BIRC3 BMP2K BRD1 BRD2 BRI3 BTG1 CAPNS1 CCDC50 CCM2 CCR7 CD81 CDC34 CDC42BPB CDC73 CDK2AP1 CDV3 CEBPA CEBPB CEBPD CELSR1 CENPL CEP120 CEP19 CEP350 CERS6 CHMP4B CRIP1 CSNK2A2 CST3 CTBP1 CTSK CTTNBP2NL CYTH1 DAPP1 DDX17 DDX3Y DIP2A DNAJC5 DNM2 DUS1L DYNLL2 EBPL EEF2 EFHD2 EGLN1 EHBP1L1 EPB41L3 ESCO1 ETV6 FAM120AOS FAM89B FBRS FBXL6 FCHSD2 FKBP8 FLT3 FNDC3A FSCN1 GATAD1 GLS GNAI2 GNB1 GNG2 GPR137B GPR157 GRAMD1A GSK3A GSPT1 GZMB H1-10 HDGFL2 HECA HIPK3 HIVEP1 HNRNPAB HNRNPD HNRNPL HNRNPU HNRNPUL2 HTRA1 IFFO2 IL15 IL1RN INO80B INPP4A INTS6 JUND KDM1A KDM2B KDM6A KDM6B KHDRBS1 KHDRBS3 KIAA0930 KLF13 KLF6 KMT2D KMT2E KPNA4 LACTB LAMP3 LARP4B LDLRAD4 LGALS3 LMO2 LRRK1 LY75 MAML3 MAN1A1 MAP2K2 MAP2K4 MAP3K2 MAPK9 MARCHF2 MARCKS MARCKSL1 MARK3 MBD2 MED14 MFSD12 MOB3A MPO MPZL1 MTMR1 MXD4 MYADM MYH9 MYO9B MZT2B N4BP1 NAV1 NCOA3 NFKB1 OGFRL1 PANK2 PBRM1 PCBP2 PGAP6 PHC2 PHF10 PHF3 PI4K2B PIKFYVE PIM3 PIP4K2A PITPNA PKN1 PLEKHO1 PLXNC1 PPP1R14B PPP1R15A PPP4R3A PRDM2 PREX1 PRKAR2B PRKCA PRSS57 PTMS PTP4A2 PTPRJ PXDC1 QKI RAB12 RABGAP1L RAD23B RALA RALY RAP1A RAP2B RAPGEF1 RBM6 RCC2 RELB RFTN1 RHOC RIC1 RIPOR1 RNF126 RNF130 RNF187 RNF220 RPS2 RPS6KA3 RRAGD RRAS RRP36 RTN4 RUFY1 RUFY3 SAMD4B SART1 SEMA7A SERPINA1 SF3A1 SF3B1 SFPQ SGPP1 SH2B3 SH3BP1 SIAH2 SIPA1 SLC25A28 SLC2A3 SLC35D2 SLC38A1 SLC39A10 SLC9A9 SLK SMAD4 SMAP2 SMARCA2 SMARCD2 SNN SNRNP70 SNX13 SPTAN1 SRCAP SRRM2 SRSF2 SRSF9 SSBP4 STAB1 STAMBP TAF1 TAF10 TBC1D1 TBC1D4 TBL1XR1 TDRD7 TEX2 TGFB1 TLE5 TLN1 TNFRSF10C TOP2B TRAK1 TRIM24 TRIM28 TRIM33 TRIO TRIOBP TRIR TRPC4AP TRRAP TSPAN33 TTC39C TXNL4A UBALD2 UBE2M UBE2S UBE2Z UBN2 UNC93B1 URI1 USP12 UVRAG VEGFB VPS39 WAPL WDFY4 WNK1 WSB2 WTAP YPEL3 YPEL5 YTHDF1 YY1 ZC3H4 ZFP90 ZFPM1 ZMIZ2 ZMYM4 ZMYND8 ZNF652 ZNF766 ZNF787 ZNRF2 ZSCAN18
